Gene lists read by software from the paper's tables and supplementary files (Rummagene). Names were converted to human gene symbols, whatever the organism studied; row order is not kept.

Genes (29): PROX1 TBP E2F1 STAT5A SMAD3 AHR MEF2C USF1 SMAD4 HNF1B MEIS1 GATA3 STAT1 REL STAT5B JUN RFX5 STAT4 CREB1 TEAD1 TBX21 ESR2 EGR1 RELA GATA2 ATF2 NFKB1 CREM NR4A1
Column: rmdopen-12-4-s001.pdf-6-Unnamed_0

Paper: PMC13711577
